Paper: PMC13565858
Gene lists read by software from the paper's tables and supplementary files (Rummagene). Names were converted to human gene symbols, whatever the organism studied; row order is not kept.

Column: v1.xml-Table_2-Gene
Genes (8): AIRE ATM BTK CARD11 CD40LG CHD7 CYBB SBDS

Column: v1.xml-Table_3-Gene
Genes (6): CTLA4 IKBKB NFKB1 SH2D1A SOCS1 TNFRSF13B
